Paper: PMC10870695
Gene lists read by software from the paper's tables and supplementary files (Rummagene). Names were converted to human gene symbols, whatever the organism studied; row order is not kept.

Column: JCMM-28-.nxml-TABLE_1-ID
Genes (16): CITED2, DUSP10, SEMA7A, HBEGF, JUN, PTGS2, SGK1, IL1B, CCL20, FUZ, SIX2, CCN2, PLAU, P2RY1, EGR3, IL24
